Paper: PMC8529250
Gene lists read by software from the paper's tables and supplementary files (Rummagene). Names were converted to human gene symbols, whatever the organism studied; row order is not kept.

Column: Data_Sheet_2.xlsx-Supplementary_Table_1-Gene
Caption: as ACMG59 genes. The full list of targeted genes with phenotypes is shown in **Supplementary Table 1**  Click here for additional data file
Genes (241): AARS2, ABCA1, ABCC6, ABCC9, ABCG5, ABCG8, ACAD9, ACADVL, ACTA1, ACTA2, ACTC1, ACTN2, AGK, AGL, AGPAT2, ALMS1, AMPD1, ANG, ANGPTL3, ANGPTL4, ANK2, ANKRD1, APOA1, APOA5, APOB, APOC2, APOC3, APOE, ARFGEF2, ASGR1, ATP5F1E, ATPAF2, BAG3, BRAF, BSCL2, CACNA1C, CALR3, CASQ2, CAV3, CAVIN4, CBL, CCT7, CETP, CITED2, CLCN6, CNBP, COA5, COL4A1, COL4A2, COQ2, COX15, COX6B1, CRELD1, CRYAB, CSRP3, CTF1, CTNNA3, DES, DLD, DMD, DMPK, DNAJC19, DNM1L, DOLK, DSC2, DSG2, DSP, DTNA, ELN, EMD, EYA1, EYA4, FAH, FBN2, FHL1, FHL2, FHOD3, FKRP, FKTN, FLNA, FLNC, FLT1, FOXC1, FOXD4, FOXRED1, FXN, GAA, GATA4, GATA6, GATAD1, GBE1, GFM1, GJA1, GJA5, GLA, GLB1, GNPTAB, GPD1, GPIHBP1, GUCY1A1, GUSB, HADHB, HBB, HCCS, HCN4, HFE, HMGCL, HRAS, ILK, ITGA7, JAG1, JPH2, JUP, KCNE1, KCNE2, KCNH2, KCNJ1, KCNJ2, KCNJ8, KCNQ1, KLF10, KRAS, LAMA2, LAMA4, LAMP2, LCAT, LDB3, LDLR, LDLRAP1, LIAS, LIPC, LIPI, LMF1, LMNA, LPA, LPL, MAP2K1, MAP2K2, MEF2A, MIB1, MLYCD, MMACHC, MRPL3, MRPL38, MRPS22, MTMR14, MTO1, MYBPC3, MYH11, MYH6, MYH7, MYH7B, MYL2, MYL3, MYLK2, MYOM1, MYOT, MYOZ2, MYPN, NEBL, NEXN, NF1, NKX2-5, NNT, NOTCH1, NOTCH3, NPC1L1, NRAS, OBSL1, PCSK9, PDHA1, PDLIM3, PHKA1, PITX2, PKP2, PLEC, PLEKHM2, PLN, PMM2, PMP22, PRDM16, PRKAG2, PRKAR1A, PSEN1, PSEN2, PTPN11, RAF1, RBM20, RYR1, RYR2, SAR1B, SCARB1, SCN1B, SCN5A, SCO2, SDHA, SDHD, SGCA, SGCB, SGCD, SHOC2, SIX1, SIX5, SLC12A1, SLC12A3, SLC22A5, SLC25A3, SLC25A4, SMAD3, SOS1, SOS2, SPRED1, STAP1, SURF1, SVEP1, SYNE1, SYNE2, TBX1, TBX20, TBX5, TCAP, TFAP2A, TGFB3, TMEM43, TMEM70, TMPO, TNNC1, TNNI3, TNNT2, TNNT3, TPM1, TREX1, TRIM63, TSFM, TTN, TTR, TXNRD2, USF1, VCL, XK, YWHAE

Column: Data_Sheet_2.xlsx-Supplementary_Table_2-SYMBOL
Caption: as ACMG59 genes. The full list of targeted genes with phenotypes is shown in **Supplementary Table 1**  Click here for additional data file
Genes (18): ABCA1, ANK2, APOB, CTNNA3, DMD, ILK, KCNH2, MYH11, MYOM1, NOTCH1, RYR2, SYNE1, SYNE2, TBX1, TCAP, TGFB3, TRIM63, TTN

Column: Data_Sheet_2.xlsx-Supplementary_Table_3-SYMBOL
Caption: as ACMG59 genes. The full list of targeted genes with phenotypes is shown in **Supplementary Table 1**  Click here for additional data file
Genes (106): AARS2, ABCA1, ABCC6, ABCC9, ABCG5, ABCG8, ACADVL, AGL, ALMS1, AMPD1, ANG, ANGPTL3, APOA5, APOB, APOC3, APOE, ASGR1, ATPAF2, CACNA1C, CALR3, CASQ2, CAVIN4, CBL, CETP, COL4A1, COL4A2, COQ2, COX15, CRELD1, CTNNA3, DLD, DNM1L, DSG2, DSP, EYA1, FAH, FBN2, FKRP, FKTN, FOXRED1, GAA, GBE1, GFM1, GJA5, GLB1, GNPTAB, GPD1, HFE, ILK, ITGA7, KCNQ1, LAMA2, LAMA4, LDB3, LDLRAP1, LIPC, LMF1, LPA, MEF2A, MIB1, MMACHC, MRPL3, MTMR14, MTO1, MYBPC3, MYH11, MYH7, MYH7B, MYOM1, NEBL, NEXN, NF1, NNT, NOTCH1, NOTCH3, NPC1L1, OBSL1, PCSK9, PLEKHM2, PMM2, PSEN2, RYR1, RYR2, SCN1B, SCN5A, SCO2, SDHA, SGCA, SIX5, SLC12A1, SLC12A3, SLC22A5, SURF1, SVEP1, SYNE1, SYNE2, TBX1, TMEM43, TMEM70, TNNC1, TNNI3, TNNT2, TRIM63, TTN, TXNRD2, VCL

Column: Data_Sheet_2.xlsx-Supplementary_Table_4-Gene; fgene-12-709419.nxml--Unnamed_0
Caption: as ACMG59 genes. The full list of targeted genes with phenotypes is shown in **Supplementary Table 1**  Click here for additional data file
Genes (9): ALMS1, GAA, GLB1, KCNQ1, LAMA2, MTO1, MYBPC3, SCO2, SURF1
